Paper: PMC7146967
Source: Rummagene, which extracts columns of genes from supplementary tables. Genes are given as human symbols even where the study used another organism, and not in the table's order.

Column: 12864_2020_6713_MOESM2_ESM.xlsx-Sheet1-Table_S2_All_differentially_expressed_genes_DEGs_between_HRFI_and_LRFI_groups
Caption: chicken genome, which could be considered as novel genes. Of the 349 known DEGs, **2**  Additional file 2: Table S2. All differentially expressed genes (DEGs) between HRFI and LRFI groups
Genes (310): LAPTM5, CNN2, XKRX, CDHR2, THBS1, MT-CO3, IL4R, FAM117B, FOXG1, ASPM, DDAH1, LPCAT1, ACTR3, RERG, CSF2RA, CCL1, ADAMTS8, PARP14, SLC6A6, PIK3R5, GBE1, MT-CYB, CD83, RFTN2, CD3E, ST8SIA4, TMSB4X, CORO1C, ACTB, SLC22A3, AMIGO2, B3GNT5, GNLY, TFEC, RGS10, RFTN1, PARP12, ATP2A3, MGAT4A, IL1RAP, TRAF3, KCNG2, TMEM123, LIPI, ANGPT2, CD82, GPR65, SLC7A6, TNFRSF25, CD3D, PMM1, KPNA2, RRAD, CMIP, PTPN6, PLBD1, TIAM2, EDA2R, ARHGAP15, TIFA, CD7, AICDA, VCAM1, MUC2, BLK, MT-CO1, FANCA, TUBB6, HDGFL3, PLEK, LCAT, TAPBP, PML, PDE10A, CCSAP, BTG2, CPE, MYO1E, LYN, EIF2AK2, AOAH, TRIM25, TLR4, TNFAIP8, FASLG, CHST13, EFHD1, NR1D2, CDC42SE2, CYFIP2, TMEM150B, SEC14L3, ITGB2, FBXO5, LFNG, KIF11, CD200, KLHL24, PIK3CB, PXYLP1, SLC25A30, PER2, GPR146, TNC, BUB1, PTPRC, CIITA, CPXM2, CD8B2, WDR1, ADCY7, PER3, SLA, MAN1A1, IL16, BCL7A, MT-ND1, ICOS, TBX15, CLIC2, ALDOC, SNX22, ASS1, GUCA2B, NLGN1, DTX3L, VSIG4, RHNO1, STAT1, CHKA, PRR7, CARD8, PARP8, DAPK2, KYNU, COL17A1, WEE1, MT-ND2, DCLK3, JAK3, LYVE1, DOCK2, TKTL1, RNF213, JUND, ZAP70, MT-ND4, FOSL2, PIM1, CCN1, ITGA4, SPI1, PAWR, PRKX, AP2M1, FGD4, MTMR12, ACSL5, RBFOX1, TTYH3, CIART, IL17RA, TARP, TAP1, CAPN2, GMFB, C1QTNF3, NALCN, MAP2, CD74, CRLF3, MARCHF1, LECT2, FCGBP, P2RY10, ITGA8, P2RY12, TMEM273, PDPN, FYN, CDC20, CMPK2, CCR2, CD48, RASA2, STK17B, RGS14, ARPC5, ATF3, ANKRD34B, TNFSF13B, CTSS, ZNRF2, ANKRD1, CAMKK2, CYBB, NCF4, BHLHE41, DUSP10, IRF8, SLC4A7, CYTIP, TAP2, XCR1, CILP2, MCUB, BFSP1, FAAP100, NMI, PDCD1LG2, UAP1L1, MAP3K1, LIPA, SLC24A4, SLIT3, SLC12A7, MYH15, NACAD, IL22RA2, NR4A3, DSTN, GBP1, PIK3CD, CITED4, RUNX1, ITPRIP, MT-CO2, PREX1, WDFY4, SLC27A1, PLEKHA2, ROR2, TNFRSF18, SMC2, MYO1F, TNFSF4, FKBP1B, CD44, CYRIA, ELOVL1, SYNGR3, CARMIL2, BCHE, MYOF, ASB16, IPCEF1, CDCA4, MT-ND5, BMAL1, RP2, ANKRD44, ANXA1, C1GALT1, SHISA2, SOCS3, MGAT3, MT-ND3, SINHCAF, LCP1, MYO1G, PCYT1B, IL18R1, ARPC1B, DDO, LRRC8D, MMRN1, MTPN, HHLA2, ICA1, TAGAP, IL18, OSGIN1, SLC1A4, SLC38A1, OSTF1, IRF1, AQP4, PLCG2, EEIG2, ARAP2, MT-ND4L, TNFRSF4, IQGAP2, MYO9B, DOCK8, TPRN, RASGEF1A, CD109, P2RY13, SLC30A2, SPP1, RAC2, TNFRSF8, GLCCI1, ALOX5AP, NFATC2, TLX2, RASSF2, CCNC, RGS3, NFKBIE, MOV10, EMP1, MIDN, CCN5, CNRIP1, P2RY6, MT-ATP6, UCHL1, IKZF1

Column: 12864_2020_Article_6713.nxml--Gene_symbol
Caption: analyze and reveal the interaction information of DEGs. The PPI network of DEGs, including 2**4**  Top 10 genes evaluated in the protein-protein interaction (PPI) networkPTPRCRAC2MYO1FSPI1ITGB2CTSSVCAM1IKZF1TLR4MYO1G
Genes (14): MT-ND4, CDHR2, LECT2, MT-CYB, FCGBP, RHNO1, TMEM150B, AICDA, MT-ND2, TLX2, SLC30A2, GUCA2B, MUC2, BFSP1

Column: 12864_2020_Article_6713.nxml--Gene
Genes (10): VCAM1, RAC2, SPI1, MYO1F, IKZF1, ITGB2, CTSS, ACTB, PTPRC, TLR4

Column: 12864_2020_Article_6713.nxml--Gene_1
Genes (10): GPR65, VCAM1, TLR4, ACTB, CD3D, RAC2, CTSS, ITGB2, PTPN6, IL16

Column: 12864_2020_Article_6713.nxml--Gene_2
Genes (10): TAGAP, RAC2, ACTB, LYN, TLR4, FYN, STAT1, PTPN6, CTSS, VCAM1

Column: 12864_2020_Article_6713.nxml--Gene_3
Genes (10): RAC2, SPI1, VCAM1, MYO1G, CTSS, PTPRC, IKZF1, ITGB2, MYO1F, TLR4
